Paper: PMC11695527
Source: Rummagene, which extracts columns of genes from supplementary tables. Genes are given as human symbols even where the study used another organism, and not in the table's order.

Column: 12672_2024_1698_MOESM1_ESM.xlsx-1_Fig2F_DEGs-Supplementary1_DEGs_among_Glutamine_metabolism_clusters
Genes (44): LGSN, PYCR1, GOT2, GLYATL1, ALDH18A1, KYAT1, SIRT4, GLUL, GFPT2, SLC1A4, LEP, ARHGAP11B, PYCR2, RIMKLB, PYCR3, OAT, GLS2, SLC38A7, CAD, GLUD1, PPAT, ASNS, SLC38A5, RIMKLA, NIT2, CPS1, GLUD2, GLS, GLYATL1B, NR1H4, SLC1A5, MECP2, SLC38A3, CTPS1, SLC38A2, BLOC1S6, GMPS, CTPS2, SLC38A6, PHGDH, SLC38A1, PFAS, ASNSD1, GFPT1
